Source: Rummagene, which extracts columns of genes from supplementary tables. Genes are given as human symbols even where the study used another organism, and not in the table's order.

Genes (15): AKAP8 AKT2 AZIN1 CDH7 CDK16 CIRBP DGCR8 FKBP5 FOXO1 NFYA PCBP2 PDS5B PFN1 SIN3A YY1
Column: nar_gkm027_nar-02679-t-2006-File007.xls-Sheet1-Symbol
Caption: [Supplementary Material]

Genes (2484): A1BG AAMDC AASDHPPT AATF ABCA12 ABCA13 ABCA2 ABCA3 ABCA9 ABCB1 ABCB9 ABCE1 ABCG1 ABHD5 ABHD8 ABI2 ABLIM2 ABR ACACA ACADM ACADSB ACADVL ACAT1 ACAT2 ACIN1 ACMSD ACO1 ACOT11 ACOT7 ACOT8 ACOX1 ACOX3 ACSL1 ACSL5 ACSL6 ACSM1 ACTL10 ACVR2B ACYP2 ADAM19 ADAMDEC1 ADAMTS15 ADAMTS16 ADAMTS17 ADAMTS4 ADAMTS7 ADAMTS9 ADAMTSL1 ADAMTSL4 ADARB2 ADCY10 ADCY2 ADD3 ADGRD1 ADGRF5 ADGRG2 ADGRV1 ADH5 ADIRF ADK ADO ADORA1 ADPGK ADRA1B AFAP1 AFF3 AGAP1 AGAP2 AGBL3 AGFG2 AGO2 AGO3 AHR AIG1 AIMP1 AK8 AKAP1 AKAP13 AKAP6 AKAP8 AKR1C2 AKT1S1 AKT3 ALCAM ALDH16A1 ALDH1A2 ALDH1A3 ALDH1L1 ALDH5A1 ALDH9A1 ALG12 ALG5 ALOX12B ALPK2 AMIGO3 AMOTL2 AMPD2 ANAPC10 ANAPC13 ANAPC16 ANGPTL5 ANK1 ANK2 ANKEF1 ANKRD11 ANKRD28 ANKRD37 ANKRD42 ANKRD6 ANKS1B ANLN ANO2 ANO3 ANP32B ANXA10 ANXA2 ANXA4 AOPEP AP1G2 AP4M1 AP4S1 APBA2 APBB3 APC2 APH1A AQP4 AQP5 ARAP1 ARAP2 ARCN1 ARFGEF3 ARFRP1 ARHGAP26 ARHGAP28 ARHGAP6 ARHGAP9 ARHGEF10 ARHGEF10L ARHGEF39 ARHGEF7 ARID1A ARID1B ARID2 ARID4B ARIH1 ARL13B ARMC2 ARMC6 ARMCX3 ARNT2 ARPC4 ARRDC3 ASAH1 ASB15 ASB3 ASB6 ASH1L ASIC2 ASIC4 ASIC5 ASIP ASPH ASS1 ASTN2 ASXL2 ATF5 ATG12 ATL1 ATOX1 ATP11A ATP13A4 ATP13A5 ATP1A1 ATP2A1 ATP2C1 ATP5ME ATP5MG ATP5PB ATP5PF ATP6V0A2 ATP6V0A4 ATP6V0D2 ATP6V0E2 ATP6V1B1 ATP6V1G3 ATP8B1 ATP9B ATRAID AUP1 AUTS2 AVEN AVL9 B4GALT1 B4GALT3 B4GALT5 BAALC BABAM2 BACE1 BACE2 BAD BAG1 BAG4 BAG6 BAHD1 BAIAP2 BANF1 BANK1 BCAN BCAR3 BCAS3 BCL10 BCL11B BCL2L1 BCL2L11 BCL2L12 BCL2L14 BEST1 BFSP2 BGN BHLHE22 BHLHE40 BIRC6 BLCAP BLK BLTP2 BLTP3A BLZF1 BMP7 BMP8A BMPR1A BOK BPI BPTF BRD2 BRD3 BRD9 BRF1 BRIX1 BRMS1L BRPF3 BRWD3 BSG BTBD3 BTBD6 BTBD7 BTBD9 BTG3 BTG4 BTN1A1 BTN3A1 BTRC BYSL BZW1 C10orf67 C10orf90 C10orf95 C14orf119 C16orf46 C18orf21 C1QTNF1 C1QTNF7 C1RL C1orf105 C2 C20orf144 C2CD2L C8B C9orf78 CA11 CA7 CA9 CAB39L CABIN1 CACNA1B CACNA1C CACNA1G CACNA2D1 CACNA2D2 CACNA2D3 CACNA2D4 CACNB4 CACYBP CADM1 CADM2 CADPS2 CALD1 CALHM4 CALHM5 CALY CAMK1 CAMK4 CAMTA1 CAP2 CAPN12 CAPN9 CAPRIN1 CAPS2 CAPZA1 CAPZB CARD11 CARD14 CARNMT1 CARS1 CASK CATSPERT CAV3 CBFA2T3 CBLL1 CBX3 CBX5 CC2D1A CCAR2 CCBE1 CCDC13 CCDC170 CCDC18 CCDC28A CCDC50 CCDC90B CCL14 CCL15 CCM2L CCNL1 CCNY CCT3 CCT4 CD247 CD27 CD37 CD38 CD52 CD53 CD58 CD81 CD8B CD96 CDC123 CDC14B CDC26 CDC42SE1 CDC5L CDC73 CDCA7 CDH10 CDH12 CDH13 CDH23 CDH4 CDH6 CDKL5 CDR2 CDYL CDYL2 CEBPB CEBPZ CELF1 CELF2 CELF3 CELF4 CEMIP CENATAC CENPF CENPN CENPU CENPV CEP126 CEP44 CEP76 CEP85L CEPT1 CERK CERKL CES2 CFAP157 CFAP410 CFAP44 CFAP57 CFAP61 CFAP68 CFAP91 CFL1 CFLAR CHAD CHCHD3 CHCHD5 CHD1L CHD2 CHD3 CHD4 CHDH CHL1 CHMP1A CHMP4C CHN2 CHPF CHRM1 CHRM3 CHRM5 CHRNA4 CHRNB4 CHRNE CHTOP CIAO3 CIB1 CIDEB CIITA CILK1 CIRBP CIZ1 CLCN6 CLDN10 CLDN18 CLEC12B CLEC16A CLEC2B CLIP1 CLIP3 CLK3 CLN8 CLRN1 CLSTN2 CLSTN3 CLYBL CMC2 CMIP CMKLR1 CMKLR2 CNDP1 CNGB3 CNIH2 CNIH3 CNN3 CNOT1 CNOT2 CNPPD1 CNPY3 CNTFR CNTLN CNTNAP1 CNTNAP2 COA7 COBL COCH COG5 COG7 COG8 COL11A1 COL18A1 COL26A1 COL4A2 COL4A3 COL4A6 COL5A3 COLEC10 COLEC11 COMT COPA COPS8 COQ4 COQ6 COQ9 CORIN CORO1A CORO2B CORO7 COX10 COX4I1 COX5A CPA5 CPA6 CPEB3 CPNE4 CPNE8 CPT1B CPVL CPXM2 CRADD CREB3 CREM CRIM1 CRIPTO CRLF3 CRNKL1 CRTAC1 CRTC3 CRY1 CRYM CSF2RB CSGALNACT1 CSMD2 CSNK2B CSPG4 CSTF3 CTBS CTDP1 CTDSP2 CTIF CTNNA1 CTNNA2 CTNNA3 CTNNB1 CTNNBIP1 CTNS CTPS2 CTSD CUL4A CUL4B CUL7 CUTC CXCL14 CXCR5 CYB561A3 CYB561D2 CYFIP2 CYGB CYP11A1 CYP19A1 CYP20A1 CYP26B1 CYP2U1 CYP51A1 CYTH2 DAAM1 DAAM2 DAB1 DALRD3 DAPK2 DARS1 DBH DCAF10 DCAF11 DCAF13 DCAF6 DCAF8 DCBLD1 DCBLD2 DCC DCDC2 DCHS2 DCLK1 DCPS DDC DDIT4L DDN DDRGK1 DDX10 DDX19A DDX20 DDX28 DDX31 DDX43 DDX59 DEAF1 DEFA4 DENND10 DENND1A DENND1C DEPDC1 DESI2 DEXI DFFA DGKA DGKE DHCR24 DHDDS DHFR DHRS1 DHRS3 DHRS4 DHRS7 DHX32 DHX38 DHX9 DIAPH1 DIAPH2 DIAPH3 DIDO1 DIO2 DIP2C DLC1 DLEU7 DLG1 DLG2 DLG3 DLG4 DLG5 DLGAP1 DLGAP2 DLGAP4 DMPK DMRT1 DNAH3 DNAH8 DNAH9 DNAI2 DNAJB1 DNAJB8 DNAJC17 DNAJC27 DNAJC5G DNAJC7 DNASE1L1 DNASE1L2 DNM1 DNM3 DNMBP DNTT DOCK1 DOCK2 DOCK4 DOCK6 DOCK7 DOCK8 DOK1 DOLK DOP1A DOT1L DPF3 DPH5 DPP10 DPP9 DPYD DQX1 DRAP1 DRC11 DRC4 DRC9 DROSHA DSCAM DSCC1 DSEL DSP DST DTNB DTNBP1 DTX3L DUS2 DUS4L DUT DXO DYM EAF1 EBF1 ECE1 ECE2 ECI2 EDEM1 EDIL3 EDNRB EDRF1 EEFSEC EFNA4 EGFR EHD4 EHMT1 EIF4A2 EIF4E3 EIF4G3 ELAVL4 ELF3 ELL3 ELOA ELOVL2 ELOVL6 ELP5 EMC1 EMC8 EMC9 EML4 EMX2 ENC1 ENDOG ENG ENTPD6 EPB41L1 EPB41L3 EPB41L4A EPHA1 EPHA2 EPHA5 EPHB1 EPM2A EPN2 EPS15 EPS8 EPSTI1 ERAP1 ERC1 ERCC4 ERCC8 EREG ERLIN2 ERMAP ESAM ESYT1 ETHE1 ETNK2 EVA1B EVC EVC2 EVL EXD2 EXOC2 EXOC4 EXOC8 EXOSC10 EYA2 EYA4 EZR F12 F2RL3 FADS1 FAF1 FAM110A FAM120A FAM120AOS FAM13A FAM13B FAM151B FAM161B FAM171A1 FAM180A FAM181A FAM194C FAM209A FAM20A FAM216A FAM219A FAM24B FAM32A FAM53B FAM53C FANCC FAR2 FARP1 FARP2 FARS2 FAS FAT3 FBN2 FBXL13 FBXL22 FBXL7 FBXO16 FBXO2 FBXO25 FBXO34 FBXO44 FBXO8 FBXW8 FCGR2B FCRL3 FEM1B FEZ1 FGD3 FGF13 FGF14 FGFBP3 FGFR2 FHIT FHL2 FHOD1 FIBCD1 FICD FILIP1 FIP1L1 FKBP6 FKRP FLG FLI1 FLVCR2 FMNL1 FMNL3 FMO1 FNDC1 FNDC3A FNTB FOCAD FOSL2 FOXK2 FOXM1 FOXN3 FOXP1 FOXP4 FPGS FRAT2 FRMD3 FRMD4A FSHR FSTL4 FSTL5 FUCA2 FUNDC2 FUT2 FUT3 FXYD1 FYCO1 G2E3 G3BP1 G6PD GAB1 GABPA GABPB2 GAL3ST3 GALM GALNT1 GALNT11 GALNT14 GALNT2 GALNT3 GALNT5 GALNT7 GAPDHS GARIN4 GAS6 GATA2 GATA3 GATB GBA2 GBE1 GBP3 GCFC2 GCLC GCNT1 GDF6 GEMIN7 GFM1 GFM2 GFOD1 GGPS1 GGT1 GHRL GID8 GIGYF2 GIT2 GJB7 GJD4 GLIS1 GLIS3 GLMN GLOD4 GLRA3 GLS GLUD1 GLYR1 GMPR2 GNA14 GNA15 GNAQ GNAS GNB5 GNG12 GNG3 GNG5 GNL1 GNPNAT1 GNRHR GOLGA2 GOLGA4 GOLPH3 GON7 GORAB GPANK1 GPATCH3 GPC1 GPC5 GPC6 GPHN GPM6A GPN1 GPR15 GPR152 GPR158 GPR17 GPR180 GPR27 GPR50 GPR55 GPR68 GRAMD2B GRAP GRB10 GREB1L GREM1 GRHL1 GRHL3 GRID1 GRID2 GRIK1 GRIK2 GRIK4 GRIN3A GRIN3B GRINA GRK5 GRM3 GRM5 GRM7 GRM8 GRTP1 GSN GSTO2 GTF2A1 GTF2E2 GTF2F2 GTF2I GTF2IRD1 GTF3C2 GTF3C4 GUCY2C H2AZ1 H2BC12 HACE1 HADHB HAND2 HARS2 HCFC1R1 HCN4 HDAC2 HDGF HDGFL3 HDHD5 HDLBP HEBP1 HECW1 HECW2 HELZ HEMK1 HERC3 HERC6 HEXIM2 HHIP HID1 HINT2 HIPK2 HIRA HIRIP3 HKDC1 HLA-A HLA-DPB1 HLCS HLF HMGA2 HMGCLL1 HMGCS1 HMGN3 HNF1A HNF4A HNMT HNRNPH3 HNRNPM HOMER3 HOXA3 HOXA6 HOXB2 HOXB5 HOXB6 HOXD1 HPCAL1 HPD HPS1 HPSE HSCB HSD17B12 HSD17B2 HSD17B3 HSD3B7 HSH2D HSPA14 HSPA2 HSPB2 HSPD1 HTR5A HTRA2 HYI ICA1 ICAM1 ID4 IDH3G IDI1 IDI2 IDUA IER2 IFNLR1 IFRD1 IFT122 IFT140 IFT74 IGF2BP2 IGFBP7 IGSF11 IGSF6 IL17D IL17RA IL17RB IL1RAPL1 IL1RAPL2 IL21 IL4I1 IL6 IL6R ILK ILRUN IMMP2L INA ING1 INHBA INO80 INPP1 INTS3 IPO11 IPO9 IPPK IQCC IQGAP2 IRAG1 IRAG2 IRS1 ISL2 ISX ITFG1 ITFG2 ITGA7 ITGA9 ITGAE ITGAL ITGB3 ITGB5 ITGB8 ITK ITPK1 ITPKB ITPKC ITPR1 ITPR2 ITPR3 ITPRIP ITSN1 JAM3 JARID2 JMJD4 JPH1 KANK1 KAT7 KATNAL2 KATNIP KBTBD3 KCNAB1 KCND3 KCNH7 KCNIP1 KCNIP4 KCNJ10 KCNJ16 KCNJ5 KCNMA1 KCNQ1 KCNQ5 KCNT2 KCTD17 KCTD18 KCTD20 KDM1A KDM2A KDM2B KDM4B KDM5C KHK KHNYN KIAA0232 KIAA0513 KIAA0586 KIAA1328 KIF13B KIF23 KIF6 KIFC3 KIRREL3 KIZ KLC1 KLC2 KLF3 KLHDC3 KLHL1 KLHL14 KLHL18 KLHL2 KLHL6 KLK12 KLK15 KLK5 KLRG1 KMT2C KMT2E KPNA3 KPNA4 KRT10 KRT7 KRT73 KRT77 KRT86 KRTAP10-4 L3MBTL2 L3MBTL4 LAMA1 LAMA4 LAMA5 LAMP5 LAMTOR5 LARGE1 LARP6 LARP7 LBX2 LCA5L LCMT1 LCMT2 LCN6 LCOR LCT LDLR LDLRAD2 LDLRAD4 LEF1 LEPROT LETM2 LGALS8 LGR4 LGR5 LHFPL3 LHX2 LHX4 LHX8 LHX9 LIF LIFR LIG1 LIG3 LIMD1 LIMS2 LIN37 LIPC LIPE LMNTD2 LMO2 LMTK2 LMX1A LNPEP LNPK LNX1 LNX2 LOC400499 LOXL1 LOXL2 LOXL3 LOXL4 LPCAT3 LPGAT1 LPIN2 LPP LRBA LRCH1 LRFN5 LRP1 LRP1B LRP8 LRPPRC LRRC2 LRRC24 LRRC40 LRRC43 LRRC45 LRRC49 LRRC7 LRRC8A LRRC8B LRRFIP1 LRRK1 LRRN1 LRRN2 LRRTM3 LSAMP LSM14B LTAP1 LTB4R2 LURAP1L LY86 LYPLA2 LYPLAL1 LYRM2 MACF1 MACROD1 MACROH2A1 MAD1L1 MADD MAEA MAF1 MAFK MAGEA4 MAGI1 MAGI2 MAK MAL MALT1 MAMDC2 MAML3 MAN1C1 MAN2B1 MAN2C1 MANBAL MAP2K6 MAP3K4 MAP3K5 MAP4K1 MAP4K3 MAP4K5 MAPK10 MAPK7 MAPK8IP2 MAPKAP1 MAPKAPK5 MAPRE3 MAPT MASP1 MASP2 MATN1 MAX MBD6 MBNL1 MBP MCF2L2 MCHR2 MCM3AP MCM7 MCOLN2 MCPH1 MCTP1 MCU MDM4 MECP2 MECR MED12L MED13 MED14 MED15 MEF2D MEIS1 MEOX2 MEST METTL1 METTL18 METTL25B METTL9 MFSD12 MGAT4B MGLL MGMT MGP MGRN1 MIA2 MIB1 MICOS13 MIDEAS MINDY3 MIPEP MKRN2 MKX MLIP MLLT11 MLLT6 MMAB MMP20 MMP24 MMP25 MMRN2 MNMIP1 MOB3B MOB4 MORC1 MORC2 MPC2 MPDU1 MPPED2 MRAP MRE11 MRFAP1 MRGPRF MRM3 MROH8 MRPL13 MRPL14 MRPL43 MRPL57 MRPL9 MRPS12 MRPS18B MRPS2 MRPS22 MRPS7 MRPS9 MRTFA MRTFB MSC MSH3 MSH6 MSI2 MSRA MTA3 MTAP MTARC2 MTCL3 MTERF3 MTHFD1 MTMR4 MTMR7 MTMR9 MTOR MTUS1 MTUS2 MUS81 MUTYH MVB12B MVP MYADM MYB MYCN MYG1 MYH7B MYH9 MYO16 MYO1B MYO1D MYO1E MYO3B MYO9A MYOCD MYOM1 MYOT MYRF MYT1L N4BP1 NAA15 NAA16 NAALAD2 NAALADL2 NAB1 NACC2 NAGPA NANP NAP1L4 NAV1 NAV2 NBEA NCAM1 NCBP1 NCEH1 NCOA3 NCOR2 NDUFA13 NDUFA7 NDUFB2 NDUFB8 NDUFS7 NDUFV2 NEB NEBL NECAB1 NECAB3 NECTIN4 NEDD4L NEGR1 NEK11 NEK6 NELFE NELL1 NEURL1 NEURL2 NEUROG2 NF1 NFATC1 NFIX NFS1 NFXL1 NFYA NGEF NGFR NGLY1 NHLH2 NINJ2 NIPAL3 NIT1 NKD1 NKIRAS1 NKIRAS2 NKTR NKX2-1 NLGN1 NLGN4X NME4 NME9 NMRAL1 NMRK1 NNT NOC3L NOL4 NOL4L NOL8 NOP14 NOS1AP NOTCH1 NOX5 NPAS2 NPAT NPHP3 NPHP4 NPHS2 NPRL2 NPSR1 NPTN NPY2R NR1D2 NR2C2 NR2F1 NR3C1 NR3C2 NR6A1 NRG2 NRG3 NRIP2 NRL NRROS NRXN1 NRXN3 NSA2 NSG2 NSUN3 NT5DC1 NTHL1 NTN1 NTRK1 NTRK2 NTRK3 NTSR1 NUCB1 NUDCD1 NUDT15 NUDT3 NUDT5 NUMA1 NUP107 NUP214 NUP62 NUP88 NUP98 NUTF2 NXN NXT1 OAZ1 OAZ2 OBSCN OCA2 OGG1 OLFM3 OLFML1 OLIG1 OPCML OPRL1 OPRM1 OR10V1 ORC2 OSBP2 OSBPL10 OVOL1 P2RY12 P4HA3 PAAF1 PABPC4 PABPC5 PACRG PAFAH1B3 PAK1 PAK6 PALM2AKAP2 PALS1 PAN3 PANK1 PANK2 PANX1 PAPLN PAPPA PAPSS2 PAQR4 PARD6G PARM1 PARP11 PARP8 PARP9 PARVB PAX3 PAX5 PAX8 PAXIP1 PBLD PBX1 PC PCCA PCDH11X PCDH12 PCDH15 PCDH9 PCDHA1 PCDHA10 PCDHA11 PCDHA2 PCDHA3 PCDHA4 PCDHA5 PCDHA6 PCDHA7 PCDHA8 PCDHA9 PCDHB10 PCDHB3 PCGF3 PCK2 PCNT PCOLCE PCSK6 PCYT1A PDAP1 PDCD1LG2 PDCD4 PDE11A PDE4B PDE4D PDE4DIP PDE5A PDE6B PDE7A PDE7B PDE9A PDGFC PDGFD PDIA3 PDK1 PDK2 PDS5A PDX1 PDZD8 PDZRN3 PEA15 PEBP4 PEMT PENK PER3 PEX13 PEX26 PEX5L PGAM2 PGM1 PGM5 PGS1 PHACTR1 PHACTR3 PHEX PHF12 PHF13 PHF14 PHF21B PHKB PHLPP1 PI4KA PIBF1 PICALM PIERCE1 PIGB PIGO PIK3CD PILRB PINK1 PIP5K1B PIR PITRM1 PITX1 PKD1 PKD1L1 PKHD1 PKIA PLA2G4C PLCB1 PLCB4 PLCE1 PLCG1 PLCH1 PLD5 PLEK PLEK2 PLEKHA7 PLEKHM1 PLOD3 PLS3 PLXNB3 PLXNC1 PM20D2 PMM2 PMPCA PNKD PNMA3 PNOC PNPLA2 PODXL PODXL2 POFUT4 POGLUT3 POLE3 POLK POLL POLR1C POLR1G POLR1H POLR2I POLR3F POLR3K POPDC1 POTEG POU2F2 POU2F3 POU6F2 PPARGC1B PPAT PPEF1 PPFIA1 PPFIA2 PPFIBP1 PPIG PPIL1 PPM1A PPM1F PPP1R14B PPP1R16A PPP1R26 PPP1R3B PPP2R2B PPP2R3A PPP2R3C PPP2R5C PPP2R5E PPP3CB PPP3CC PPP3R1 PPP6R2 PPT2 PRAP1 PRDM10 PRDM11 PRDM15 PRDM16 PRDM4 PREP PREPL PREX1 PREX2 PRICKLE2 PRIM1 PRKAA1 PRKAG2 PRKCA PRKCH PRKCQ PRKCZ PRKD1 PRKG1 PRKG2 PRKN PRMT8 PRPF31 PRPF40B PRR3 PRR7 PRRG2 PRRX2 PRUNE2 PSCA PSD3 PSG8 PSMA1 PSMA3 PSMA8 PSMB8 PSMC5 PSMD1 PSMD11 PSMD14 PSMD6 PSORS1C1 PSORS1C2 PSPC1 PTCH1 PTGER3 PTK2 PTK7 PTN PTOV1 PTPA PTPN1 PTPN11 PTPN21 PTPN22 PTPN3 PTPRD PTPRE PTPRH PTPRK PTPRM PTPRN2 PTPRO PTPRT PUM1 PUSL1 PYCARD QPCTL QRSL1 QSOX1 QTRT2 RAB11B RAB11FIP2 RAB11FIP4 RAB14 RAB17 RAB22A RAB23 RAB37 RAB3C RAB3GAP2 RAB4A RAB5C RAB6C RABGAP1L RABGGTA RABL6 RAD1 RAD17 RAD21 RAD50 RAD51B RAF1 RAG2 RAI1 RALA RALGPS1 RALGPS2 RALY RAMP2 RAP1GAP2 RAP2C RAPGEF3 RAPGEF4 RARA RARRES1 RASA1 RASA3 RASA4 RASAL2 RASGRF1 RASGRF2 RASGRP1 RASSF4 RB1 RBKS RBL1 RBL2 RBM18 RBM38 RBM8A RBPJL RBPMS RCAN2 RCAN3 RCBTB2 RCHY1 RCL1 RCN1 RCOR1 RCSD1 RD3 RECK RECQL5 REEP5 REG3A REPS2 RERE REV3L REXO1 REXO4 RFK RFTN1 RFX2 RFX3 RFX4 RFX5 RFXANK RGL1 RGL4 RGMB RGS11 RGS3 RGS5 RHBDL2 RHD RHOBTB2 RHOBTB3 RHOF RHOQ RHOT1 RMP64 RNASE11 RNASE12 RNF103 RNF113A RNF114 RNF115 RNF138 RNF144A RNF150 RNF25 RNF32 RNGTT RNPEPL1 RO60 ROBO1 ROR1 RORA RORB RPA3 RPH3AL RPN2 RPP25 RPP40 RPS28 RPS6KA2 RPS6KA5 RPS8 RPTOR RRP7A RSBN1 RSBN1L RSPH1 RSPH14 RSPH3 RSPH9 RTBDN RTKN2 RTL9 RTN1 RTN4RL1 RTP2 RTRAF RUFY1 RUNDC3A RUNDC3B RUNX1 RUNX2 RXRB S100A1 S100A13 S100A7A S100PBP SACK1A SAFB SALL1 SAMD4A SAP130 SAP30BP SARNP SARS2 SART3 SBF2 SCFD2 SCG5 SCN8A SCN9A SCNN1B SCNN1G SCOC SCTR SCUBE1 SCYL3 SDAD1 SDC1 SDCBP2 SDK1 SDSL SEC14L2 SEC14L4 SEC22C SEC24B SELENOI SELENOO SEMA3F SEMA5A SEMA6A SENP1 SERGEF SERINC5 SERPINF1 SERPING1 SERTAD2 SERTAD4 SESN1 SETBP1 SETD4 SEZ6 SF3A1 SF3A2 SF3B3 SFSWAP SFXN5 SGCA SGCD SGCZ SGMS1 SGO1 SGSM2 SGSM3 SH2D2A SH3PXD2A SH3RF1 SHANK2 SHC4 SHPRH SIDT1 SIDT2 SINHCAF SIRPA SIRPB2 SIRT2 SIX3 SKAP1 SKIC2 SLC14A1 SLC16A12 SLC16A4 SLC16A9 SLC17A6 SLC18A2 SLC1A2 SLC1A5 SLC1A7 SLC20A2 SLC22A15 SLC22A23 SLC22A4 SLC22A5 SLC24A3 SLC24A5 SLC25A11 SLC25A15 SLC25A18 SLC25A21 SLC25A24 SLC25A25 SLC25A32 SLC25A34 SLC25A35 SLC25A37 SLC25A40 SLC25A53 SLC26A1 SLC26A3 SLC26A4 SLC26A5 SLC26A9 SLC28A2 SLC2A11 SLC2A9 SLC30A4 SLC31A2 SLC35F3 SLC37A1 SLC38A2 SLC39A1 SLC39A12 SLC39A13 SLC44A4 SLC4A1AP SLC52A2 SLC5A10 SLC5A2 SLC5A6 SLC5A9 SLC67A1 SLC6A12 SLC6A17 SLC6A8 SLC7A14 SLC7A5 SLC7A6 SLC8A1 SLC9A3 SLC9A9 SLC9C2 SLCO1A2 SLCO4A1 SLCO5A1 SLIT1 SLIT3 SMAD1 SMAD3 SMAD5 SMARCD3 SMC4 SMC6 SMCO4 SMG6 SMIM29 SMOC2 SMPD2 SMYD3 SNAP25 SNAP47 SNCA SNCAIP SND1 SNRNP25 SNRPD3 SNTB1 SNTB2 SNW1 SNX20 SNX7 SNX9 SOCS2 SON SORBS2 SORCS1 SORCS2 SORCS3 SORL1 SOX5 SOX6 SOX7 SP110 SPA17 SPAG5 SPAG9 SPARC SPATA1 SPATA13 SPATA33 SPATA6L SPATA9 SPCS3 SPEG SPEN SPHK2 SPI1 SPINT1 SPOCK1 SPON2 SPTBN1 SPTLC2 SRD5A2 SREBF2 SRGAP1 SRGAP3 SRPK1 SRRM4 SRSF2 SSBP3 SSC4D SSR4 SSX2IP ST18 ST3GAL3 ST6GALNAC2 ST7 ST7L ST8SIA5 ST8SIA6 STAB2 STAG1 STAM STARD13 STARD4 STARD7 STAT3 STAT5B STEAP3 STK16 STK17A STK3 STK32B STK36 STK39 STKLD1 STOM STRBP STRN3 STRN4 STX2 STXBP4 SUGCT SULF1 SULF2 SUPT3H SVIL SYCP1 SYCP3 SYN1 SYN2 SYN3 SYNC SYNDIG1 SYNE1 SYNJ2 SYNM SYP SYT2 SYT9 SYTL3 TAC4 TADA3 TAF11 TAF1C TAF1L TAF4 TAF9 TAGAP TAGLN TAL1 TAMALIN TANK TAS2R40 TASOR TATDN1 TATDN2 TBC1D10C TBC1D14 TBC1D16 TBC1D17 TBC1D22A TBC1D22B TBC1D8 TBCB TBCD TBK1 TBX2 TBX5 TCAIM TCF4 TCF7L1 TCFL5 TCL1A TCP1 TEAD4 TERF2IP TES TEX10 TEX261 TFAP2A TFAP2E TFB1M TFDP1 TFPT TG TGFB1 TGS1 THAP7 THAP9 THBS3 THBS4 THNSL1 THOC6 THRB TIAM2 TICAM2 TIFA TIMM17B TIMM9 TINAG TIPARP TK2 TLN2 TLX1 TM4SF19 TM6SF1 TMC1 TMC5 TMC6 TMC8 TMCC1 TMCC2 TMED8 TMEM11 TMEM132A TMEM147 TMEM176A TMEM176B TMEM18 TMEM205 TMEM254 TMEM26 TMEM266 TMEM38B TMEM44 TMEM45B TMEM51 TMOD3 TMPO TMPRSS11F TMTC1 TNFAIP3 TNFAIP6 TNFRSF10B TNFRSF14 TNIK TNK2 TNRC6A TNS2 TOE1 TOM1L1 TOM1L2 TOMM70 TONSL TOP1 TOPORS TOR1AIP1 TP53 TP53I11 TP73 TPD52 TPD52L1 TPGS1 TPGS2 TPM1 TPP1 TPX2 TRAF3IP2 TRAF3IP3 TRAPPC4 TRDN TRERF1 TRHDE TRIM13 TRIM14 TRIM2 TRIM34 TRIM35 TRIM37 TRIM41 TRIM6-TRIM34 TRIM61 TRIM62 TRIM67 TRIOBP TRIP11 TRIP12 TRMT1 TRMT10B TRMT2A TRNT1 TROAP TRPA1 TRPC5 TRPC7 TRPM2 TRPM3 TRPV6 TSACC TSC22D1 TSGA10 TSHR TSHZ2 TSPAN16 TSPAN18 TSPAN32 TSPEAR TSPOAP1 TSPYL1 TSSK3 TTC16 TTC17 TTC19 TTC21A TTC21B TTC23 TTC3 TTC39C TTC5 TTC7B TTLL2 TTLL5 TTLL9 TTN TTYH1 TTYH3 TUB TUBA4A TUBA4B TULP3 TXLNB TXNDC11 TXNDC12 TXNDC9 TXNRD2 TYMS TYW1 UBAC2 UBASH3A UBE2B UBE2D3 UBE2R2 UBE3D UBFD1 UBN1 UBR5 UBR7 UBXN10 UBXN6 UCK2 UCKL1 UFC1 UGT1A10 UGT1A3 UGT1A4 UGT1A5 UGT1A6 UGT1A7 UGT1A8 UGT1A9 UGT2B11 UHRF2 UIMC1 UMODL1 UNC13B UNC5B UNC5D UNKL UPK1A UQCRB USH2A USP15 USP18 USP2 USP20 USP30 USP46 USP7 USP8 USPL1 UST UXS1 VAC14 VASH1 VAV3 VCAN VDR VEPH1 VGLL4 VLDLR VPS13B VPS13D VPS16 VPS28 VPS29 VPS8 VPS9D1 VRK2 VSIR VWA8 WARS2 WDFY2 WDFY3 WDR24 WDR46 WDR70 WDR73 WDR74 WDR77 WDR83OS WDR89 WDR91 WDR97 WFDC1 WFDC10B WFDC13 WFDC9 WHR1 WIPF1 WLS WNK2 WNT2 WRN WSB2 WWC2 WWOX WWP1 XIRP2 XPC XPNPEP1 XPO5 XRCC3 XXYLT1 YARS1 YME1L1 YRDC YWHAH YY1AP1 ZBED3 ZBTB11 ZBTB16 ZBTB20 ZBTB4 ZBTB43 ZBTB44 ZBTB45 ZC3H7B ZCCHC14 ZCCHC24 ZCRB1 ZDHHC22 ZDHHC3 ZEB1 ZFAT ZFHX3 ZFP2 ZFP91 ZFPM1 ZFPM2 ZFYVE19 ZFYVE9 ZIC4 ZKSCAN3 ZMYM6 ZMYND12 ZMYND8 ZNF100 ZNF142 ZNF148 ZNF165 ZNF22 ZNF232 ZNF276 ZNF280D ZNF304 ZNF319 ZNF365 ZNF385D ZNF407 ZNF433 ZNF491 ZNF503 ZNF511 ZNF518A ZNF521 ZNF524 ZNF529 ZNF540 ZNF549 ZNF560 ZNF570 ZNF582 ZNF587 ZNF593 ZNF606 ZNF608 ZNF623 ZNF638 ZNF649 ZNF652 ZNF654 ZNF655 ZNF676 ZNF688 ZNF75D ZNF804A ZNF835 ZNF85 ZNRF1 ZP3 ZSCAN2 ZSCAN22 ZSCAN31 ZSWIM8 ZYG11A
Column: nar_gkm027_nar-02679-t-2006-File003.xls-ATSR_to_ACEVIEW_OK-Symbol
Caption: [Supplementary Material]

Genes (443): ABCB1 ABCB4 ABCG4 ABL1 ABO ACADS ACTA1 ACTC1 ADA ADAM12 ADAM8 ADRA1A AKAP12 AKR1B1 ALDH1A2 ALX4 AMPH ANKMY1 ANP32E AP2M1 APBB1IP APC AQP5 AR ARHGDIG ARHGEF17 ARRDC2 B3GAT2 B3GAT3 BACH1 BCR BLZF1 BMP6 BMPR2 BRCA1 BRF2 BRINP3 C1orf21 CA3 CA4 CABIN1 CACNA1E CACNG3 CALB1 CALCA CALY CAMKV CARTPT CASP8 CAV1 CBLN4 CBX7 CCDC181 CCNA1 CD109 CD40 CD44 CD82 CD8A CDCA2 CDH1 CDH13 CDK5RAP3 CDKN1B CDKN1C CDKN2A CDKN2B CDO1 CEP15 CFTR CHAT CHL1 CHODL CHST2 CLDN1 CLDN5 CLXN CNNM1 CNNM2 CNTNAP5 COL1A1 COL9A1 COLGALT2 COMP CORIN CORO1C CPSF1 CRABP1 CRHR2 CSNK1G2 CSTF2 CTSA CXCL14 CYB5R2 CYP1B1 CYP24A1 CYSTM1 CYYR1 DAP DAPK1 DDR1 DES DNAH11 DOK5 DPYS DUOX2 DUSP21 DYNC1I1 DYRK1B ECRG4 EDNRB EEF1A2 EGFL6 EIF6 ELANE ELF2 ENKD1 ENO2 EPHA3 EPHB1 EPO EPS8L1 ERAP1 ESR1 ETV7 EVX1 FA2H FABP3 FAM110A FAM53C FAS FBXO21 FGF12 FGF19 FGF4 FGF5 FHIT FLNC FMR1 FOXF1 FOXH1 FOXJ1 FRG1 FSCN1 FUT8 FZD10 FZD9 G6PD GABRB2 GAD2 GALR1 GATA3 GDNF GHSR GJB2 GJD2 GLUL GNA14 GNG3 GPC3 GPN3 GPR101 GPR6 GPR83 GPRASP1 GREM2 GRIA4 GRIK1 GRIK2 GRIN2B GRM6 GSTP1 GUCY1B1 H2AC25 H4C12 H4C13 H4C4 H4C6 HADHA HAPLN1 HBA2 HCK HEXA HIC1 HIC2 HLA-F HLA-G HOXA11 HOXA2 HOXA5 HOXD10 HOXD12 HOXD3 HRK HS3ST2 HS3ST3B1 HSD17B8 HSDL2 HSF4 HSPA1B HSPA6 HTR1A HTR1B HTR5A IDH3G IGF2 IGFBP7 ING4 INHA IRF7 ITPKB KCNA6 KCNB1 KCNC1 KCNE4 KCNN2 KCNV1 KDR KIAA1217 KRT7 L3MBTL2 LAMP5 LARGE1 LOXL3 LRP2 LRRC8E LRRN1 LTB4R LTK MAB21L1 MAGEA1 MAGI2 MAP4K1 MAP9 MCCC1 MED15 MGMT MLF1 MLH1 MLPH MME MMP2 MMP25 MOGAT1 MRPS18A MRPS21 MT1A MTNR1B MUC2 MYOD1 NCOA4 NEFL NEFM NEUROG1 NEUROG3 NFE2L1 NGB NID2 NKX2-5 NNAT NOS1 NOX4 NPBWR1 NPBWR2 NPPC NR0B1 NT5M NTRK1 ODR4 OLIG2 OPRM1 OSMR OTP OTX2 OXT PACSIN3 PARP12 PAX3 PAX6 PAX9 PCDH10 PCDH11X PCDH17 PCDHA6 PCDHGC3 PDGFD PENK PGR PITPNB PKD2L2 PLAAT5 PLAU PLS3 PLXNA3 PNPO POU4F3 PPAN PPP1R1B PPP1R3C PRAC1 PRDM14 PRDM8 PRLHR PRPF38B PRR3 PSKH2 PSMD1 PTEN PTGFR PTH2R PTPRO PUM1 PURB QRICH2 RAB34 RAD17 RAET1L RALBP1 RARB RASGRP2 RASL11A RASSF1 RAX RB1 RCN3 REPS1 RERG RET RGS2 RNF17 RPL37 RPS27L RUNDC3B RXFP3 RXRG RYR3 S1PR2 S1PR4 S1PR5 SCNN1B SFN SH3GL3 SH3PXD2A SHANK2 SHH SIRT7 SLC13A2 SLC15A1 SLC26A8 SLC32A1 SLC38A2 SLC4A11 SLC5A5 SLC6A2 SLC6A20 SLC6A7 SLC7A3 SLIT2 SMC1A SNRPN SOX8 SPO11 SPOCK3 SRPX SSTR5 ST8SIA4 STAC STAMBP STK11IP STK32B STRN3 SV2C SYNDIG1 SYT15 TACR3 TBPL1 TBX22 TCF7L1 TCIRG1 TERT TES TF TFDP3 TGFB2 TGFBR1 THBS1 TIMM13 TIMP3 TJP2 TMEFF2 TMEM117 TMEM176B TMEM204 TMEM74B TNFRSF6B TOX2 TP73 TPT1 TRAF3 TRAPPC10 TRAPPC9 TRH TRHDE TRIM46 TRIM9 TRO TRPA1 TRPC4 TRPC6 TUBA4A TUBA4B TUSC3 UCHL1 ULBP1 VAMP7 VCAN VENTX VHL VSX1 VWC2 WIPI2 WNT2 WNT5A WT1 WWTR1 YTHDF1 ZBTB44 ZFP37 ZFP64 ZNF134 ZNF177 ZNF215 ZNF236 ZNF264 ZNF304 ZNF382 ZNF566 ZNF581 ZNF677 ZNF71 ZNF74 ZSCAN12 ZSCAN18
Column: nar_gkm027_nar-02679-t-2006-File006.xls-methylated_genes-Symbol
Caption: [Supplementary Material]

Paper: PMC1865042
